Paper: PMC9246917
Gene lists read by software from the paper's tables and supplementary files (Rummagene). Names were converted to human gene symbols, whatever the organism studied; row order is not kept.

Column: NIHMS1797224-supplement-Numerical_source_data_for_Figure_5.xlsx-Figure_5d-Fold_change_in_transcript_levels_after_TRAIL_treatment; NIHMS1797224-supplement-Supplementary_Tables.pdf-42-Group
Caption: cancer patients failed to reveal any consistent relationship between IRF1 expression and treatment response (**Supplementary Table 2**)
Genes (5): JAK1 TNFSF10 CASP7 STAT1 CASP8

Column: NIHMS1797224-supplement-Supplementary_Tables.pdf-4-Gene
Caption: cancer patients failed to reveal any consistent relationship between IRF1 expression and treatment response (**Supplementary Table 2**)
Genes (12): MAML2 SUPT5H NCOR2 TRIM28 DNMT1 KDM5B RSF1 KMT2C CHD4 EP400 HTT CHD2

Column: NIHMS1797224-supplement-Supplementary_Tables.pdf-10-Gene
Caption: cancer patients failed to reveal any consistent relationship between IRF1 expression and treatment response (**Supplementary Table 2**)
Genes (9): RYBP TIMP3 STAT1 TNFSF10 API5 MYBL2 RASA1 INHBA PURA

Column: NIHMS1797224-supplement-Supplementary_Tables.pdf-11-EBAG9
Caption: cancer patients failed to reveal any consistent relationship between IRF1 expression and treatment response (**Supplementary Table 2**)
Genes (12): CASP7 BIRC5 EBAG9 IFIH1 PDCD6IP TP63 RYBP TLR2 ANXA4 SULF1 BNIP3L PDCD4

Column: NIHMS1797224-supplement-Supplementary_Tables.pdf-12-CASP1
Caption: cancer patients failed to reveal any consistent relationship between IRF1 expression and treatment response (**Supplementary Table 2**)
Genes (7): CUL4A FOXO3 RYBP TNF BCL2A1 BIRC5 BAG5

Column: NIHMS1797224-supplement-Supplementary_Tables.pdf-13-EIF4G2
Caption: cancer patients failed to reveal any consistent relationship between IRF1 expression and treatment response (**Supplementary Table 2**)
Genes (11): HSPA9 AMIGO2 IGF1R HSP90B1 STK17A CARD10 BCL2L1 BIRC5 CASP8 TRAF1 PHLDA1

Column: NIHMS1797224-supplement-Supplementary_Tables.pdf-14-BNIP3
Caption: cancer patients failed to reveal any consistent relationship between IRF1 expression and treatment response (**Supplementary Table 2**)
Genes (13): RAD21 PHLDA1 IL1A TMX1 PHB1 IL18 BCL10 PHLPP1 GLO1 ATG12 FXR1 HSPD1 APP

Column: NIHMS1797224-supplement-Supplementary_Tables.pdf-15-BAG5
Caption: cancer patients failed to reveal any consistent relationship between IRF1 expression and treatment response (**Supplementary Table 2**)
Genes (12): BCLAF1 ARHGDIA EIF2AK2 ESPL1 SON BIRC2 HSPA5 HSPA9 ANXA1 TNFAIP8 SIVA1 TP53

Column: NIHMS1797224-supplement-Supplementary_Tables.pdf-17-CHD5
Caption: cancer patients failed to reveal any consistent relationship between IRF1 expression and treatment response (**Supplementary Table 2**)
Genes (19): ARID4B EHMT1 DNMT1 SMARCA4 KDM5B NCOA3 SIN3A BCOR SETDB1 SUPT5H BRCA1 MAML2 RSF1 KDM6B KDM5A JARID2 CHD4 KDM3B SUPT16H

Column: NIHMS1797224-supplement-Supplementary_Tables.pdf-18-HDAC6
Caption: cancer patients failed to reveal any consistent relationship between IRF1 expression and treatment response (**Supplementary Table 2**)
Genes (19): SIN3B BRPF1 KDM4C HDAC4 HIRA SMARCA1 SMARCAD1 BRD1 RNF40 SMARCA5 KDM2A HIPK2 PHF8 RNF20 SUPT16H TRIM24 HLTF BRPF3 SUPT5H

Column: NIHMS1797224-supplement-Supplementary_Tables.pdf-19-TRIM28
Caption: cancer patients failed to reveal any consistent relationship between IRF1 expression and treatment response (**Supplementary Table 2**)
Genes (21): MMS19 MPHOSPH8 HELLS DCAF6 PROX1 CHAF1A MAP3K12 CTNNB1 MED16 EZH2 SP100 SAFB MED24 EPAS1 RB1 NFKB2 DNMT3A DDX54 PBXIP1 PML NFATC4

Column: NIHMS1797224-supplement-Supplementary_Tables.pdf-20-DNMT3B
Caption: cancer patients failed to reveal any consistent relationship between IRF1 expression and treatment response (**Supplementary Table 2**)
Genes (19): HLCS BCL11A TRIM28 USP16 PRMT7 PPARGC1A RPS6KA5 ARNT NR3C1 SOX6 HELLS JADE2 KAT2B KAT2A EPC1 BAHD1 TLK2 KDM1A TLE1

Column: NIHMS1797224-supplement-Supplementary_Tables.pdf-21-TLK1
Caption: cancer patients failed to reveal any consistent relationship between IRF1 expression and treatment response (**Supplementary Table 2**)
Genes (20): SIRT1 HLCS PRMT7 SATB1 CALCOCO1 SKIL CTCFL PBXIP1 SETDB2 JUP ASH2L IL31RA SKI DTX3L MEN1 GTF2F1 SATB2 APBB1 SETMAR MECP2

Column: NIHMS1797224-supplement-Supplementary_Tables.pdf-22-ATF6
Caption: cancer patients failed to reveal any consistent relationship between IRF1 expression and treatment response (**Supplementary Table 2**)
Genes (22): CXXC1 DDX5 ATF2 PIAS1 ZNF274 ASH2L PIAS2 CTCFL ECD CRTC1 SRF MED17 RLIM PRMT5 NCOA4 RIOX1 TAF6L CARM1 NRG1 KAT7 HDAC10 PRDM5

Column: NIHMS1797224-supplement-Supplementary_Tables.pdf-23-MBD1
Caption: cancer patients failed to reveal any consistent relationship between IRF1 expression and treatment response (**Supplementary Table 2**)
Genes (21): CHAF1B PEX14 GMEB1 CARM1 YBX3 CDYL ERF UBP1 HP1BP3 TAF5L CBX4 RELB RBBP5 ZNF136 USP21 RNF168 HSF2 TFEC MED26 TRIM16 HIRIP3

Column: NIHMS1797224-supplement-Supplementary_Tables.pdf-24-RMP
Caption: cancer patients failed to reveal any consistent relationship between IRF1 expression and treatment response (**Supplementary Table 2**)
Genes (20): CDYL2 TBL1XR1 PIAS4 PLRG1 SMARCE1 RCBTB1 IKZF1 HSF4 HINFP KAT5 RXRB USP22 NAP1L3 NAB2 ESR2 VPS72 BANP JADE1 SMARCD2 KDM4D

Column: NIHMS1797224-supplement-Supplementary_Tables.pdf-25-ATF2
Caption: cancer patients failed to reveal any consistent relationship between IRF1 expression and treatment response (**Supplementary Table 2**)
Genes (21): MECP2 GTF2A1L SUFU SOX10 DMAP1 ZBTB32 MEIS2 HDAC2 RNF8 FOXA1 NR1H4 TRIM22 TERF2 NR0B1 PLRG1 IKZF1 SMARCD3 YAP1 TFCP2L1 HDAC1 CBX6

Column: NIHMS1797224-supplement-Supplementary_Tables.pdf-26-RUVBL2
Caption: cancer patients failed to reveal any consistent relationship between IRF1 expression and treatment response (**Supplementary Table 2**)
Genes (22): ATF3 THRB RING1 TGFB1I1 HDAC3 NFIL3 RUVBL1 NAP1L2 DAPK3 TADA3 CIRSR FOXA2 ABRAXAS1 TAF1 GABPA RARA NR1H3 RXRA TFAP2B IRF4 CCNE1 KAT8

Column: NIHMS1797224-supplement-Supplementary_Tables.pdf-27-EED
Caption: cancer patients failed to reveal any consistent relationship between IRF1 expression and treatment response (**Supplementary Table 2**)
Genes (21): ACTL6A FOXP3 E2F1 PSMC3 TERF1 ENO1 TADA3 YY1 NFKBIB ELK4 NFYC ARRB1 HDAC3 ING3 RBBP4 TFAP2A RUVBL2 ACTL6B TSPYL1 NR1I2 HAT1

Column: NIHMS1797224-supplement-Supplementary_Tables.pdf-28-NR2F2
Caption: cancer patients failed to reveal any consistent relationship between IRF1 expression and treatment response (**Supplementary Table 2**)
Genes (22): TSG101 HMG20A SUPT3H NFE2 TFDP1 WWTR1 ELK3 RING1 KLF12 JMJD6 NR1I3 TSPYL6 SUV39H1 TFB2M TRIB3 CREB3 CBX6 LDB1 CCNE1 SUV39H2 ABRAXAS1 TGIF1

Column: NIHMS1797224-supplement-Supplementary_Tables.pdf-29-PRMT8
Caption: cancer patients failed to reveal any consistent relationship between IRF1 expression and treatment response (**Supplementary Table 2**)
Genes (19): PAX5 SETD7 PEX14 NAP1L1 MACROH2A2 TDP2 SIRT2 ELF3 PRMT6 CBX8 SOX1 CREB1 PCGF2 CREB3 HDAC8 KMT5A RBFOX2 NFE2 BABAM2

Column: NIHMS1797224-supplement-Supplementary_Tables.pdf-30-KLF1
Caption: cancer patients failed to reveal any consistent relationship between IRF1 expression and treatment response (**Supplementary Table 2**)
Genes (22): WDR77 JUNB AIP WDR5 CREM HMG20A CDK7 GFI1B SRA1 RNF2 PCGF2 TOB1 CREB1 HDAC11 UTF1 FOXA3 NR1I3 TRIB3 H1-8 TAF7 NFKBIB TFEC

Column: NIHMS1797224-supplement-Supplementary_Tables.pdf-31-AIP
Caption: cancer patients failed to reveal any consistent relationship between IRF1 expression and treatment response (**Supplementary Table 2**)
Genes (21): BMI1 SIAH2 MED27 KLF7 MYOD1 BABAM1 HMG20B SUDS3 CRYM ALX1 TSPY2 MBD3 SOX2 NPM1 FHL5 BRCC3 ANKRD1 CDX2 SERTAD2 APEX1 GPS2

Column: NIHMS1797224-supplement-Supplementary_Tables.pdf-32-WHSC1L1
Caption: cancer patients failed to reveal any consistent relationship between IRF1 expression and treatment response (**Supplementary Table 2**)
Genes (20): TSSK6 PQBP1 E2F6 RYBP CITED2 PIR FHL2 H1-0 MED4 ABT1 RFXAP CENPV MED6 MORF4L2 PHB1 FHL5 HMGN5 CREG1 ICMT ING2

Column: NIHMS1797224-supplement-Supplementary_Tables.pdf-33-VGLL1
Caption: cancer patients failed to reveal any consistent relationship between IRF1 expression and treatment response (**Supplementary Table 2**)
Genes (22): RYBP JAZF1 CITED1 CBX7 CITED4 TAF9B SOX15 PRRX1 BCL10 ING4 HTATIP2 KCNIP3 H1-1 HMGB2 SRA1 ING5 MED7 YEATS4 YWHAB FEV SYCP3 POU2AF1

Column: NIHMS1797224-supplement-Supplementary_Tables.pdf-34-HES6
Caption: cancer patients failed to reveal any consistent relationship between IRF1 expression and treatment response (**Supplementary Table 2**)
Genes (21): H1-10 H1-1 RBPMS BNIP3 HMGB1 SAP30 CREG1 H1-0 HMGB2 GPX4 TAF11 TAF10 SRSF2 MSC NPM2 TLE5 HAND2 PSMD9 RAN MRGBP MXD4

Column: NIHMS1797224-supplement-Supplementary_Tables.pdf-35-CITED1
Caption: cancer patients failed to reveal any consistent relationship between IRF1 expression and treatment response (**Supplementary Table 2**)
Genes (20): TAF12 IFNB1 CBX5 NAP1L5 PFDN5 MED30 SAP18 SSX1 DR1 UBE2B CBX3 ATF3 EID1 MAX CITED4 CBX1 UBE2N ID4 TBPL1 EDF1

Column: NIHMS1797224-supplement-Supplementary_Tables.pdf-36-UBE2N
Caption: cancer patients failed to reveal any consistent relationship between IRF1 expression and treatment response (**Supplementary Table 2**)
Genes (11): HMGA1 H2BC26 SUB1 GTF2A2 CHRAC1 ZNF593 MED21 MYCBP H2AC25 EDF1 H2AX

Column: NIHMS1797224-supplement-Supplementary_Tables.pdf-45-Transcript
Caption: cancer patients failed to reveal any consistent relationship between IRF1 expression and treatment response (**Supplementary Table 2**)
Genes (13): IRF1 IFNG IFNB1 CCL3 CXCL10 CXCL9 TNF IFNA1 IL6 CD274 NCOR2 CCL4 CCL2

Column: NIHMS1797224-supplement-Numerical_source_data_for_Extended_Data_Figure_5.xlsx-Extended_Figure_5-Fold_induction_in_transcript_level
Genes (4): IRF1 CASP7 CASP1 TNFSF10

Column: NIHMS1797224-supplement-Numerical_source_data_for_Figure_1.xlsx-Figure_1c-Fold_induction_in_transcript_levels_following_paclitaxel_treatments_HCI-002_vs_HCI-001
Genes (67): TCHP PARP1 PIDD1 BAD PLSCR3 BNIPL BNIP3 TGFBR2 FAS FASTKD2 RIPK1 MCM2 CDIP1 DAPK1 EP300 ING4 IFI27L2 IRF1 HIP1 CHEK1 BAK1 EGLN3 CASP3 EFNA5 BAX ADAM15 MYD88 MELK CASP7 BBC3 DAP DAPK3 AHCYL1 PRKCD BNIP1 IFI6 CFLAR TRAF7 ERCC2 IFI27L1 BNIP2 C19orf12 AIFM1 PMAIP1 VDAC1 CASP8 OGT RELT IFI27 MDM2 BAG6 THOC1 CIB1 ERCC3 PAEP FADD PPARD BCL2 RFK PLSCR1 IFT57 BRAT1 STK4 PPIA TNFRSF21 CIDEB FOXO1

Column: NIHMS1797224-supplement-Numerical_source_data_for_Figure_1.xlsx-Figure_1h-Gene_symbol
Genes (12): DNMT1 SUPT5H CHD2 TRIM28 KMT2C RSF1 MAML2 HTT KDM5B NCOR2 EP400 CDH4
